Paper: PMC10742386 (part 2 of 2)
Gene lists read by software from the paper's tables and supplementary files (Rummagene). Names were converted to human gene symbols, whatever the organism studied; row order is not kept.

Column: pnas.2311372120.sd05.xlsx-GCM1_ST-Gene_Symbol
Caption: Dataset S05 (XLSX)  Click here for additional data file
Genes (1809): FLNC, TULP1, P2RY2, MTNR1B, HEG1, UTP11, PDLIM2, MYLK, FHIP2A, LRP2BP, LGALS16, CALHM2, GDA, MB, TRPV2, TUT7, YBX3, ANXA4, ZNF746, FHOD3, KCNA7, CAMK1G, LDHD, HACL2, ENDOU, CD55, PCSK7, VPS37B, LAMB3, LMAN1, MRPL34, UBAP1, IL2RB, PSG5, ERBIN, RLF, PSG3, PROSER1, ING2, SLC6A19, MICALL2, ASPNAT, SDF2L1, DAAM2, ERVW-1, HMG20B, MRGBP, MAPK10, ZBTB38, SACK1G, DAB2, GALNT2, MAML3, GTF3C6, UBE2G1, GART, KCTD13, ARL6IP5, SLC4A2, SDE2, FLAD1, CTRB2, ZBTB8B, PSG8, CLPTM1L, TMED3, MRPS24, NIPAL1, DNAJC3, EDF1, RXYLT1, ADPRH, TINCR, ATXN7, EZR, FZD7, ADAMTS3, ZNF750, MED26, KCNF1, CKMT1A, SLC52A3, DUSP5, ADGRA2, LRRC75A, NKAIN1, TMEM138, CD46, DUSP9, SLC38A7, DNAI1, E2F8, TBX1, DACH2, CSRNP1, TNFAIP2, GTPBP1, ZNRF1, CBFA2T3, TEX264, ODAPH, YRDC, WNT5A, PLEKHA6, KAT8, YTHDF2, KCTD3, ARLN, ARHGEF37, ZRANB1, ATOSA, EIF3D, SMAD7, ADCY5, ARHGAP12, N4BP1, PDXK, EPB41L3, ARFGEF2, SMG9, OSTC, PLA2G4A, IL20RB, LHB, CEBPB, UBE2A, PTPN12, ETV3, ADGRV1, RNF114, RAB3B, LRPPRC, GPR78, CARMIL1, GORASP2, PHLDA2, NDRG1, SEPTIN3, PACS1, ACSL4, ADCK2, CGA, KRT24, COLQ, SLC13A4, CHST2, CAP2, WDR75, PTCD2, NFIB, FER1L5, PLIN2, TES, RAB40C, C18orf21, MBD2, LGMN, C18orf32, C1QTNF4, DDX28, MEAK7, MX2, KIF2A, ACKR3, DUSP8, MANF, RAI14, CASZ1, WFS1, C10orf105, FST, MTMR12, ARHGEF4, NAGK, SLC16A7, IL27, HSPA13, BTBD10, PSMC4, SLC7A1, MAP1B, PLCXD2, RAP2A, TNR, CREB5, RPS29, STARD8, VGLL3, USP32, ATG5, RNF126, AIF1L, ANKRD37, GOT1, DAGLB, IRS2, FIBCD1, TSPAN9, RHOV, BTK, PUF60, CSH2, TIFA, CAPN14, MXRA5, TMEM209, SFXN5, STRC, GPR32, MYO7B, NUDT9, PSG9, ZNF432, TGIF1, SIDT1, KRT18, PAPPA, LRATD2, CNRIP1, HERPUD1, DXO, TFPI, RNF11, ZNF292, LAMA4, GNB2, ST8SIA4, PHKG2, SPIRE2, CHST7, ANXA6, EXPH5, DAZAP2, ISLR, MPRIP, NSMCE2, SAMD5, PPID, GAN, MSMB, LMTK3, EAF1, APOBR, SNX27, SPDEF, RAB11FIP5, CORO6, GPAT3, CATSPERB, BCL2L12, MTSS1, MFSD2A, RNF103, ZBTB7A, NECTIN4, MKRN1, POF1B, PCTP, EEIG1, CGB2, PEDS1, RNPEPL1, MFAP2, CASK, SLC20A1, SGPL1, SPIRE1, MARK2, INPP4A, OSER1, IGF2BP3, PRLR, TRIM9, SEC63, ERLIN1, FGFR3, PAEP, OTOF, CCDC180, NADK, PLEKHF1, SRPX, NR4A1, MB21D2, USE1, GRAMD1A, CHSY1, FGFRL1, AKIRIN2, FAM156A, NBPF14, SYDE1, MFSD8, SLC22A11, TTLL4, SLC2A13, SPDYE10, ATP2B3, KCNN4, PPM1B, ARHGAP42, MOSPD1, POMP, SCAP, ARL17B, DIP2B, C9, KCNS3, PSG6, SMAD6, TCTA, ID1, TSPAN12, RAD54L2, THUMPD2, ELFN2, KIF13A, MRPL46, TMEM86A, ALG5, PFKFB3, TACC2, PTS, TRAPPC3, WWC1, AMN1, ANGPT4, MTX1, SYNGR1, FEM1A, MFSD1, SKI, ABITRAM, HSPBAP1, NXF1, ALDH1L2, HPSE, COL6A3, THAP3, GPRC5C, KIF21A, PLXDC2, ARAP3, SOCS5, HK1, KCNQ1, SLC6A6, ST3GAL4, BCL6, SPCS1, UQCC5, SPATA13, SAT1, MAG, ETF1, SERPINE2, SLC17A9, NPAT, PTPRE, EHD3, PHETA1, METTL9, NOS2, AK4, GRK2, DEPDC1B, ATP6V1C1, NFE2, MXD3, NGFR, ENSA, FDX1, REXO2, TECR, SLC16A5, ZNF488, ABL1, AXIN2, TIGD2, RIOK1, DCAF12, KGD4, IDI1, ADGRG6, OTUD4, RNF7, POP5, KIAA0040, MAN1C1, AKAP10, PGF, HEYL, GSTA2, CYP11A1, CGB1, FBXL18, FRMD6, GOLGA5, LTF, LIPT1, MMD, FAR2, CGB3, ARHGEF16, TTI1, FAM222A, SMG1, SECISBP2L, GNL2, ADAM19, LTN1, CORO1B, SAA1, CHST4, SLC47A1, C2CD2, CYP1B1, EPHA2, NRBF2, CFAP263, BTBD9, CGB7, TENT5A, STRA6, USP43, KLLN, USP33, ATXN2, FLT1, NOL10, NPR1, RUBCN, COL9A3, EPAS1, ATP1A4, CUTC, SMIM30, ACOT11, ATP2B4, SPON2, IRF5, ACOXL, YIPF4, NRIP3, PSG11, KAT6A, RRP7A, RHEB, C1QTNF1, NTN1, B4GALT3, IRAK2, DLX4, TNFRSF8, ZNF668, ZBTB14, AMIGO2, EXOSC9, PRR14L, CD200, RP1L1, MIGA1, ASS1, CKMT1B, HELB, CAMSAP3, SLC4A4, DNAJA1, AJAP1, KCTD20, MTFR1L, MRPS27, PIGH, CRISPLD1, BCAR3, SIDT2, JCAD, TLE5, HS3ST1, BSN, IER3, CAV1, NOAZFP, RPS26, SECISBP2, EXTL1, DUSP4, SURF4, DAPK1, ACSL3, FANK1, RHOB, TLR5, SGPP2, TMEM120B, ZC3H11A, TBC1D1, PLPP3, SPTSSB, SCO2, HSF1, ZNF143, NT5DC3, ZNF350, PET117, GP1BA, CMKLR2, RLBP1, ETV5, SH3TC1, ERN1, ESRRA, AHR, TRIB3, IL17C, PSMC1, CDH5, CDC42BPG, TRAPPC14, SORL1, ZFP36L2, POLR2J3, CALU, DOT1L, CEP135, GSTA4, BAIAP2L2, SELENOT, TEX261, ITPRID2, ZDHHC16, CYRIA, PDCD2L, KLHL31, NEURL1, SBK1, RAB39A, NFKBIA, ZKSCAN2, ZDHHC3, HSPB1, ELOVL4, FYN, MAP3K4, BCAR1, RFC1, EMC2, CECR2, SLC25A44, APP, PRKCA, TP53I11, TYW2, UBE2W, DCLK2, APOBEC2, LARP1B, RPS6KC1, DHX36, GGA3, DOCK4, ITGA9, SLC3A1, RBM24, C5AR1, TBK1, USP15, SSU72, SMCHD1, GH2, CCDC47, VSIR, HSH2D, WDFY2, MUC4, SLC16A12, GPR68, TFPI2, MRGPRX1, MFNG, PRRG1, CTSB, ECPAS, MRPS22, SERPINB12, MN1, RASD2, CNGA1, GET4, PTPRJ, ST3GAL1, FBRSL1, PAIP2B, OSBPL2, NOL12, EEF2KMT, ZNF366, NFKB2, DENND4A, SSR3, FURIN, SKIL, ADAMTS20, EBNA1BP2, UBE2V2, AGFG2, IWS1, UBALD2, SLC35D4, SNAP47, PTPN23, IER5, SLC31A2, CNOT3, TMEM37, MAP3K13, LYPD3, MAGEL2, GPR160, WNT10B, SPON1, ANGEL1, TGFBR2, ATP8A2, GOLT1A, ULK1, LTBR, MGST2, MTHFD2L, TBC1D10A, KPNA6, KCTD17, AP2S1, DCTN6, PGCKA1, MAGI1, ELOVL7, ARL5A, RRP8, TMEM40, KISS1, TSLIG3A, SLC30A5, CGNL1, ZNF77, MYO5A, RPS6KA5, IQANK1, INTS1, MOB3A, MTUS1, TMEM161B, ZNF423, PTPRS, SLTM, PCMTD1, TAB2, HBP1, GADD45B, SLC43A2, HEXIM1, HK2, CDYL, ACOT1, SKIDA1, GCLC, STAM2, RNF112, RRM2, SERPINB4, SMAD9, LRCH4, REEP5, WDR53, CSNK1E, PTEN, CFL1, MAST2, MAFA, UMPS, DNM1L, FLVCR2, REL, SMCO4, DDX10, TRIM54, AMZ1, CAMKK1, SLC6A2, SH3BP5, TIMP4, CMC2, TBPL1, TTC39C, GGA1, UFC1, SLC25A29, TIPE1, RPS6KL1, GEMIN7, ACTR3B, FBXW5, KRT23, ABCB1, FLT4, CXXC1, FAM234B, EGFL7, SCN3A, PSD4, PDE4DIP, PTDSS1, PIWIL3, ZCCHC7, LETM1, DCPH1, LIG4, FNDC3A, NOS3, LIPG, TANC1, IGSF8, AK3, AMD1, SLC19A1, YIPF6, WNT3A, SLC28A2, ZNHIT2, KRT78, OSBPL6, WNT1, ZNF765, HSD17B4, DACT2, SNRNP35, PKIG, SQLE, SMIM43, NT5E, TLE3, DIXDC1, ALX4, HEY1, SPDYC, DHRS2, CCT5, CSGALNACT1, ARL8B, STT3B, ADORA2A, DDA1, COTL1, COL27A1, PAK1, PTAFR, CIPC, YPEL1, LTBP2, ITGA1, TRAF4, ALPI, NRDC, LIMCH1, BNIP3L, SLC41A2, MIEF1, MGAT1, MARK3, MTAP, ZNF628, ATP1B3, GPBP1, MVK, RIT2, ATXN2L, PRRC2C, CREB3L1, ACBD6, COMMD8, S100A9, EFR3B, SH3BP2, SLC5A10, GGPS1, CBLB, GYS1, ARVCF, CDCP1, LYSMD3, PLCL2, LINGO1, ZBTB10, SLC60A2, RNF6, PGRMC2, TWIST2, PPTC7, CPEB4, MINDY3, RBMS1, TMCO4, EIF1, MREG, NAALADL2, IGSF5, STEAP4, KRT27, SLC2A11, PANK4, GPR156, AKNA, CMAS, TRIM33, PTPRR, GPCPD1, SBDS, LEP, ATP2C2, LONRF1, SDHB, TRMT5, LRRC32, UAP1, GAS2L3, PPP5C, DEF6, STX1A, TOR1AIP2, FAM89B, ZBTB43, GRAMD2B, TEX14, GRK5, GATAD2A, PCOLCE2, RNF111, TMEM178B, CUL2, CGB5, ZC3H15, CEBPG, APOL4, ZFHX3, PPM1N, PRKAR2B, SEC62, GNE, SLC30A2, RASEF, SORBS1, SEMA7A, UGT2B4, AADAT, KIF3C, HPCAL1, SEPTIN9, ZNF777, ARL4C, BAZ2A, ZBTB24, NANS, RHOA, SGK3, COL5A1, SRRM3, HCN2, CHMP4B, SOX17, MED13, HS3ST3A1, GPATCH11, KLF15, TUB, RASGEF1C, RTN4IP1, NR1H4, COQ8A, SLCO5A1, TUBD1, EIF4H, ABCB6, ZSWIM8, TBC1D30, SLC25A26, SPG21, RILP, RYBP, KLRG2, IPPK, SPRY2, KHK, SLC25A25, RAB3IL1, PEX10, ZP1, CMSS1, CHMP6, ANXA1, OPHN1, LAIR2, CTSL, PSMC5, C10orf95, CLIP4, CEBPZ, MFSD6, TMC6, PTPN21, METTL4, TMEM268, FGF18, KALRN, TOM1, MAPRE3, BMP4, ZNF609, ZBTB7B, MTHFD1L, SLC49A3, MAP1LC3B2, NIBAN1, SRGAP2, ZSCAN21, PLEKHM2, LIG3, PRKAG2, SRP68, FTL, CLPTM1, TIMM8A, LIMK1, TBX3, SASH1, EEPD1, CXXC5, ACACB, ERVV-1, SLC25A19, SIPA1L2, TMOD1, RCN1, TFF1, RAP1B, ARHGAP17, SLCO4A1, GCNT1, BLTP2, MRPL48, TSC22D1, SRPRB, PRUNE2, MSMO1, WIPF1, S100P, PAPSS2, DVL1, MISP3, TTC17, MTMR6, AKR1A1, ACTN2, TIPARP, MPO, CST1, GNB1L, SIAH1, DLST, TREML2, DERL3, POLE4, SPRY3, PCDH1, BDKRB1, ZC2HC1C, ACOX3, C10orf90, XPA, KIAA1671, MKNK2, RAF1, BASP1, DNASE1L3, PAPPA2, UBALD1, XPO6, CRIP2, TNIP2, CEP85, MED18, ANKRD11, MTMR10, TCF15, MIDN, WDR91, SLC38A3, PLB1, HSD17B1, RANGAP1, ADA, CDK19, ABHD5, PIP5K1C, MAFK, TOR1B, SGK2, CSAD, VAMP2, MRPS11, C21orf91, WNK2, ESRRG, ZNF341, LPIN2, RPL7L1, NOTCH2NLA, RHEBL1, SLC23A1, IL10RB, SERP1, PSCA, UBE2D4, NDUFAF3, CCNE1, TFAP2A, SEL1L3, CHST11, SYT7, TNIP1, TPTEP2-CSNK1E, DEAF1, ZNF404, SLC25A35, FOXO1, WASHC5, GRHL2, PWWP2B, FGF20, METRNL, MLH3, DDX6, TENT4B, DPY19L2, SLC6A11, CHAC1, SLC26A1, ZNF461, TYRO3, SCAND1, ACADM, NRARP, CLMN, CANT1, ADHFE1, LURAP1L, VAV3, MLXIPL, PTGES2, USF1, RIPOR2, BCR, CEACAM20, PTPRK, RELT, SEC24A, TRIB1, ISL2, ARHGEF3, SLC35F2, BLNK, NUP35, SUSD2, PADI2, MICU2, PGC, DRC10, TYW1, CABLES2, PHLDB2, EVA1B, FAM168A, ANXA5, FOSL2, CARD16, RAP1GAP, PLEKHB2, SLC6A3, SLC38A9, SDCBP, CRIPT, ENDOD1, SELENOS, PPFIBP1, SACK1F, BAIAP2, PSMA6, CHRNE, TFRC, SH2B2, KMT2C, TRAF3IP2, HES1, ZNF845, EXOSC5, BZW2, KLF12, PDZD8, MAPK9, TEDC1, SCARA5, ST6GALNAC4, NR2F6, HMGN3, AAGAB, RRBP1, MTMR4, LZTS1, NCOA4, CEBPA, CYP2C18, FASTK, ARHGEF26, C11orf91, TRMT44, MAP7, TNFRSF11A, TBC1D20, ATP5MC1, TBXA2R, EIF2B2, REPS2, ZNF280A, KIAA1614, MGME1, FARSA, ZNF841, MOCOS, TGFBRAP1, TOP1, PIK3AP1, UBN2, ING1, PCP4, LMNA, INHA, ONECUT1, DUSP6, SPSB1, MRPL55, ERBB2, SIN3B, CLTB, SEC11A, UCK2, SEL1L, GFPT2, ALOXE3, TCHH, CHST3, NEU3, RGL2, LINGO3, LRP8, B3GNT5, GM2A, ARL4A, SPDYA, RPS6KB2, PPP1R9B, ZDHHC5, UQCRFS1, PFDN2, MCUR1, MRAP2, SLC38A12, TMEM33, CKMT2, LDLRAP1, LAD1, TARP, SLC44A1, JHY, LTBP3, PSG1, SLC9A1, ZNF570, PLCG2, PELI1, ADAM12, GSTA3, VEGFA, PPP2R2A, DNAJB11, APTX, METTL6, SERINC5, GDAP2, ATG4C, DDIT4L, PITPNB, PSG4, FOXN2, OBSL1, SERINC3, WDR74, G3BP2, ANTXR2, MAP7D3, AKAP17A, SLAIN2, RSAD1, ZNF554, CEP70, SLC37A1, SLC22A4, LYN, GGT1, TMEM184B, TP53INP2, RPL9, PLEKHA5, ALG13, PPP1R15B, ALKBH5, NFIL3, IFRD1, RIT1, JPH3, CDKN1C, RAP1GDS1, GLTP, TAF4, BLOC1S3, PDE3B, DHX37, HBEGF, ISG20, CCR7, DSE, TAF4B, FBXO3, FGD6, NPIPB6, HDAC5, CLPB, FADS3, HSPA12A, COMT, FRMD4A, TSPAN8, TBX20, TSPAN13, SAA2, MTHFR, DPP4, ZNF365, EPS8L1, PLEKHA2, CD274, KLHL4, ABTB2, ATP6V0A4, RB1CC1, BTBD6, PCED1B, ELF3, FLCN, SLC39A2, KRT8, ADGRF4, CLIC3, TLL1, DDIT4, SH2B3, MAK, FAM107B, AP2M1, BCL2L10, WDR59, TMEM38B, GPX4, PREX1, EGR3, SCFD2, VCPIP1, SEC61G, SATB2, AK2, SLC6A15, FAM120AOS, FBRS, THEM5, SLC9A2, AFF1, TPBG, SYNJ1, IKZF4, INHBA, UBAP2, SLC39A10, IDH3A, SLC25A22, TRAPPC13, CPM, PGM3, YJU2B, NMRK2, TBC1D15, SGSM1, ETV4, MRPL14, RTN3, GADD45G, FRRS1, MDN1, NDUFAB1, NHLRC1, DRD2, EVA1A, SLIT1, ZNF398, NBPF10, MAST4, TMEM134, DRC5, DEDD, PHLDA1, GMCL1, NCK1, DUSP12, MAOA, CCDC134, SLC25A47, COMMD10, TSC22D2, RIPK2, HTRA4, TREM1, TGFB3, MCFD2, GATA2, ACVRL1, COMMD1, UTP14A, MGAT5B, RFK, PAM, SCARB1, SLC10A7, HSPB8, GTPBP4, SRCIN1, SLC38A2, CAMSAP2, OTUD3, CEP68, ZNF83, PDE2A, RMC1, ACAN, NRXN2, AKAP8L, OSTF1, NIBAN2, MAP3K8, SERPINB6, HES2, ALK, NUCB2, MSANTD2, IPO7, PLCH2, GPR107, LMTK2, FRAT1, ADAMTS6, OAF, DHRS9, RHBDF1, SULT1A1, TIGD3, PNLIP, HS3ST3B1, SOWAHD, TTPA, MRPL15, NDUFAF1, KATNBL1, INSL4, STAT5B, SPCS3, AMPD3, BRAF, CCDC86, FAM131C, XRCC2, CFAP298, TCHHL1, DYRK2, ANO10, PKIA, CLMB, SLC22A31, OVOL1, AP5B1, IL15, ZDHHC14, SPATA31G1, KAZN, RBX1, UBE2L6, HOPX, EGLN1, KDM7A, ELMO1, WWP2, STAM, ABTB1, RDH11, ARNT2, BCL2, WDR3, PHYHIP, FHDC1, CUL1, FASTKD4, EXO1, ZBTB17, VASH2, NOTCH2NLC, CLIC5, EXT1, BEND3, ALDH3B2, ANO1, FANCA, ASB2, LCMT1, FAM131A, FLNB, CNNM4, RIMKLB, GRWD1, VPS50, BMP1, KLRG1, FAM13A, TIMM21, KCNIP2, GSE1, CA5A, MEX3D, NECAB1, TIMM50, TBL2, NENF, MBD3, TM9SF3, SLC12A8, ATF3, MESD, RDX, NHSL1, AQP11, SLC2A5, KRABD3, PID1, HAUS7, FBP2, ATG4D, CDK11B, PNKD, PCP4L1, PRR5, ALPL, DDX59, SLC2A12, PELP1, COBLL1, FBL, SMPD3, OPTC, SNX16, PROS1, KDM3A, NRP1, CCDC97, RELL1, DYM, LGALS13, BPGM, TEN1, PRKCH, CSNK1A1, ZNF277, PAAF1, CYP26A1, CRELD2, IGF2BP2, OVCA2, FBXO11, ZNF70, SERTAD2, TOM1L2, ENG, SERPING1, ACO1, GLRX, TMEM198, PTP4A2, ZNF480, HMGCS2, RHOBTB1, INSIG1, QKI, GRAMD1B, SELENOP, TMEM229B, LGALSL, SVEP1, TIMM44, ZP3, IL7R, TAX1BP1, MINAR1, VGF, PIK3CB, SDC1, LOXL1, WRAP73, PAG1, C1GALT1, PRKD2, RICTOR, VWF, TXK, ARHGAP18, VDR, GFOD1, POLR3B, RAB3D, IQSEC1, DIPK1A, ID3, CALHM3, KCTD1, TLK1, NLRC4, SLC35E1, PADI1, HUS1B, CYB561, MARCKS, ITGA5, EIF4EBP1, HRH3, ABHD17C, UBA52, CCSAP, PTHLH, LRRC3, VPS41, PRKCE, INTS13, CSF2RB, ZDHHC1, RAPGEF3, RNASEH2C, SLC7A5, KCNG1, PRKCZ, CBX7, GSK3B, KLHL8, GLDN, KRTCAP2, RAPGEF1, EIF3G, RUSC1, SUSD6, ZCCHC4, HAPSTR1, LRRC4B, PDIA6, TFAP2C, RSAD2, TEPSIN, LRRC8D, CCL5, RAPH1, CASTOR2, TIMM22, CLNK, MTMR3, SLC16A3, KNOP1, RCC1, MCAM, GALNT14, CRYBA1, QSOX1, ALAS1, BHLHA15, DEDD2, ATP13A2, ACER2, PHLPP1, POLB, MAN1A2, ZNF703, PDIA2, NDUFS4, FNBP1, RBBP6, VTCN1, LHX1, KRT81, AUH, CYP24A1, RREB1, TMPRSS11E, USO1, PLEKHH1, ZBED5, MSTO1, POLR3H, PUM2, EBF2, HASPIN, LRRC1, SOX13, LRRFIP2, MMP15, ERBB3, CSNK2A2, FGFBP2, LFNG, FBP1, SEMA3B, IMPA2, THSD4, SESTD1, GAPVD1, ORAI1, IER2, AKR1B1, UTP18, SLC12A2, TMEM9B, AKAP19, HS6ST1, TEAD3, LLPH, RPS6KB1, SMIM13, DHRS13, RMND1, RYR1, ZNF778, NCEH1, GAL, AAK1, GMEB2, MTMR14, CPPED1, IQGAP2, USP3, IER5L, ATP1A1, IGFBP2, PIK3C2B, MBNL1, ABCA3, GJB7, XPO1, HIGD1A, TUSC3, DNAJC1, PM20D2, CGB8, ZNF28, USP47, CARNMT1, CFTR, PIM3, TCERG1, KYNU, STX18, SLC35B1, NCOR2, TRIM55, BNIP2, SNX22, DYSF, IL1RN, MYCN, CD63, TSLIG1, ARID3A, SERPINE1, TBC1D7, PHYHIPL, EGFL6, MYCBP2, CDK8, PELO, CXCR5, CRYAB, PRMT6, EIF3H, GNG11, STK10, PHTF2, MRPS33, PIGU, SYT12, GTF2F2, SERPINB2, EIF2S2, WWTR1, PCDH12, TTC7B, RPS19BP1, LMO2, CHCHD4, IL4R, RALB, FANCE, HDHD5, ADAMTS9, CRLF3, AVPI1, SHANK2, SH3GLB2, SSR1, SLC49A4, DLX5, MRPS28, KANSL3, PABPC1, DLX6, LY6D, CST4, SP6, ENTPD1, ITCH, HLF, ZNF121, AP2A1, HSPA5, C1orf21, EIF3M, OGFRL1, NDUFB9, RSL1D1, ADGRF1, NECTIN3, SDK2, ATP1B1, DHX29, RAB17, GPR157, AURKAIP1, ADM, KAT5, N4BP3, MFSD12, EXOC1, LYPD6B, GPT2, EDARADD, ROBO1, SSBP4, DLEC1, MYO6, SLC6A9, ANKHD1, ARHGAP24, IRAG1, NEU1, LYPLA1, INTS10, RBM38, MRPS25, IRF2BP2, ATAD1, DUSP16, SDC3, AZIN1, NBPF19, C5orf47, ABLIM2, AGO3, EBI3, DIO2, TYW1B, ADCY7, LSM10, KIF5B, UBR3, INTS2, FIP1L1, CLEC7A, RCOR2, ATG7, SMPD2, COX6C, GDPD5, SEC22B

Column: pnas.2311372120.sd02.xlsx-TFs_growth-id
Caption: Dataset S02 (XLSX)  Click here for additional data file
Genes (453): SP110, NFYA, CDC5L, BHLHE41, AHDC1, SON, ZNF692, ZNF302, MYC, ZFTA, CAMTA1, TP53, ZNF585A, AKNA, ZNF787, HMGN3, DOT1L, CEBPD, ZSCAN18, GLYR1, ZNF432, ISL1, ZNF160, KMT2B, HEY1, SETDB1, AHR, ZNF32, CREBZF, MAFF, ZNF850, CREM, CC2D1A, ZNF589, ZNF513, TBPL1, JUNB, ZBTB38, ELF3, GTF2I, ASH1L, USF1, E2F5, MBD4, ZFX, ZBTB40, TFDP1, HMGA1, IRF9, GTF3A, KLF13, TET3, MLX, JUN, MBNL2, NPAS2, TET2, TRAFD1, ZNF433, ZGPAT, MYBL2, ZFP42, ATF5, NFYC, SNAPC5, FBXL19, MXD4, TP63, THAP7, CHCHD3, OVOL1, TCF12, ZNF664, MSX2, SMAD5, ZNF117, NFYB, ZNF93, PCGF2, CENPT, ATF6, HBP1, FOXN2, ZNF354A, STAT2, HMG20A, HMGA2, CUX1, ATMIN, BNC1, RUNX1, PHF20, DMTF1, HMG20B, ATF6B, ZKSCAN1, ZBTB2, CENPB, CREB3L2, NR1H3, ZNF277, NR3C1, NCOA2, ZNF770, SALL4, SOX9, KLF8, ZNF90, CREB3, SOX4, NFX1, DRAP1, ZNF768, MAFG, ANKZF1, ZNF823, ZNF512B, ZNF700, MXD1, GATAD2A, ZNF486, ZNF451, SLC2A4RG, ZNF69, SCMH1, PBX1, ZNF672, PEG3, ZNF354B, SOX15, ZNF468, ESRRA, KLF4, E2F8, E2F6, NCOA1, ZNF440, MBD3, PPARD, ZNF362, TCF3, ARID3B, CHAMP1, UBP1, ZBTB33, MTERF4, OVOL2, MSANTD3, ZNF598, ZNF394, CSRNP1, ZNF83, ZNF114, ATF3, FOSL2, ETS2, SOHLH2, KCMF1, ZNF552, ZBTB35, FOSL1, POGK, RBPJ, IRF6, FOXJ3, SNAPC2, TCF7L2, HIF1A, FOXM1, NR4A2, TFAP2C, EGR3, L3MBTL3, GCM1, ZNF595, CIC, STAT6, LMX1B, ZNF436, ZNF292, MAFK, KLF6, NCOA3, THAP4, ZNF706, ZNF385A, ZNF697, HES2, EGR2, ZFAT, ZNF703, TIGD2, BPTF, FOS, NKRF, IRF2, NFE2L2, SRCAP, PREB, ZBTB44, PPARG, TFEB, ZBTB11, ZNF518A, FOXK2, ZNF217, ZNF580, ZNF609, ETV3, THAP11, TEAD4, MBD1, SAFB2, ADNP, ZBTB4, GLI3, KLF10, ZNF263, ZNF750, HES1, CXXC1, ZFP57, SAFB, GATA3, KLF5, ATF2, ZNF207, REPIN1, SP2, E4F1, ZNF28, TEAD1, ESRRG, ZNF581, MYCL, MBD6, TRERF1, EPAS1, SP100, AKAP8L, SKI, CEBPA, ZNF655, ERF, HSF2, ZNF567, TERF1, ZNF395, ETV4, ZNF76, ZNF721, MYCN, PRMT3, TBX3, MAX, ZSCAN21, REXO4, ZFP64, ZNF428, NFE2L1, NFE2L3, ELF4, ATF1, MTERF3, ZNF267, YBX3, FOXI3, NFKB2, RFX5, FLYWCH1, E2F4, GATA2, TFAP2A, ATF7, DNTTIP1, TEAD2, ZNF841, ZNF91, SRF, TMF1, GABPA, PBX2, HIC2, ZNF761, USF2, ZBTB7C, CXXC5, ELF1, FOXN3, LIN28A, ZNF3, DLX4, SP6, ARID5B, ELF5, KAT7, FOXO6, GRHL1, ZNF317, YY1, THRB, ZFP91, RXRB, SIX5, PRDM2, DLX3, ZNF410, ZXDC, AHCTF1, ZNF146, ZNF600, ZNF22, DLX5, NR6A1, TGIF1, IRX2, YBX1, CREBL2, HSF1, AEBP2, STAT3, ZNF195, ARNT, NR1D2, ZNF799, PRDM4, ZNF326, LIN28B, ZNF335, ZNF281, KDM2A, PLSCR1, CREB3L1, SREBF1, SNAI1, VEZF1, CGGBP1, E2F1, ZNF331, ZNF789, ZBED6, ZBTB7B, MEF2D, ZNF384, ZBED1, PA2G4, ARID3A, ZNF143, RELA, ELF2, HAND1, KLF16, SPEN, ZNF33A, RREB1, ZNF367, ZNF320, DDIT3, ZBED5, ELK1, ZNF24, ZBTB1, CREB1, FOSB, NFAT5, ZBTB10, SKIL, IRF3, NME2, NR1H2, FOXO3, REST, NR2F6, THYN1, CEBPZ, PIN1, ZNF282, BBX, AKAP8, ZNF496, OSR2, TSC22D1, E2F3, CAMTA2, DNMT1, TCF20, STAT5B, MAZ, CTCF, ZNF7, ZNF687, CEBPG, GRHL3, FOXJ2, KLF3, ZNF511, GTF2B, CEBPB, ZNF165, TBX2, NFKB1, KDM5B, GPBP1, ZNF644, ZNF507, NR4A1, ZZZ3, CENPA, BMAL1, ETV5, CSRNP2, SGSM2, TOPORS, EEA1, BHLHE40, RBCK1, ZBTB5, SP3, FOXO4, ASCL2, NR2C1, RXRA, GRHL2, STAT1, BACH1, SREBF2, JUND, IRF1, TFE3, ATF4, SOX13, TBP, ZNF544, GPBP1L1, GLMP, SP1, TFCP2L1, XBP1, TFCP2, BAZ2A, ADNP2, TEAD3, NFIL3, SP140L, TCF7L1, NR2F2, TFDP2, IRF7, EGR1, MBD2, ZNF266, TWIST1, NFATC3

Column: pnas.2311372120.sd02.xlsx-Mouse_placenta_growth-id; pnas.2311372120.sd02.xlsx-Mouse_placenta_EVT-id; pnas.2311372120.sd02.xlsx-Mouse_placenta_ST-id
Caption: Dataset S02 (XLSX)  Click here for additional data file
Genes (392): SLC12A5, CNOT4, CCDC8, ESRRB, ATR, SCRIB, RTEL1, ADAMTS6, PSPH, TRAF2, BIRC5, FUBP1, ENG, NF2, PAK4, FGFR2, DLK1, LY6E, PDGFB, MLLT10, AURKB, DSP, DHX35, EGFR, PTH1R, MYH9, THBD, EMG1, RECQL4, CCDC25, DAXX, CITED1, PGAP2, ARHGEF7, TGFBR1, PTP4A2, CIRSR, GJB5, SMCHD1, TBX20, TRRAP, CACNA1S, RAF1, KDR, NOTCH2, CR1L, HUS1, CCDC134, CDK12, SDC4, LAMA5, LIFR, NSDHL, MLST8, TLE3, ABCA1, TJP1, GAB1, TRUB2, SLC34A2, ITGB3, SOCS3, SQLE, AGO2, DNMT3L, EPCAM, SLC8A1, FGG, HEMK2, SMAD4, CHTOP, CUL7, TGFBR3, KDM6A, EGLN1, PMM2, RB1CC1, DNAJC8, ROCK2, FN1, HCST, STK11, HMGCL, GNPNAT1, FRS2, C3, CSNK2B, ARAP3, TXNRD1, RAD23B, TAL1, SFMBT2, FZD5, POLD1, COMT, SPINT1, ZPR1, VEGFA, OLA1, INF2, KRT8, SMG9, GJB3, NOA1, LDOC1, EIF3H, BAIAP2, PDCD7, SLC52A3, ZWILCH, BRCA1, DDX42, CUL4B, BAP1, SMAD2, DNM1L, BCAS3, MFN2, SLC7A7, SSB, IL5, FOCAD, PBRM1, PIGL, CUL3, LPAR3, ATP11A, PTK2, PARVA, CDH1, L3MBTL2, WNK1, MEOX2, SNX13, ADM, PKD2, FBXO5, SLC38A4, HS6ST1, DHODH, CRLS1, FBXL5, LEPR, PLAC1, CAPN2, DPM1, COMMD10, DLC1, APELA, NCOA6, CAMSAP3, PLK2, VPS4B, CHM, HSD17B2, MTOR, JUP, DENND4C, NMNAT2, ROR2, GPC3, NRBP1, BCL9L, CHRND, TMCC2, ADAMTS1, FRYL, PHLDA2, IGF2BP1, ITGB7, RANGAP1, WBP11, NADK2, SSR1, MET, PGF, COX7C, RB1, UBR4, TAF10, DLL4, PDGFRB, SOX2, GRB10, ITGA4, TYROBP, MED23, CAND1, TLN1, HMOX1, MEST, FEN1, MGA, EHMT2, CDH5, SENP2, NEK9, SAV1, EPO, FZR1, DDX11, MAP2K1, STAG1, PON3, HGF, MAF, TRIP12, ANAPC15, TGDS, NDUFB8, PTBP1, MAPK1, PDZRN3, MAPK14, PEG10, MAPK7, IGF2R, SYDE1, CXADR, CDK7, MED24, PCGF6, BMP5, SETD2, SLC20A1, ARHGAP28, UGGT1, GTPBP3, SMG1, AFF4, TTC1, RGCC, UTF1, CCNC, FAH, SETD5, AKT1, ATRX, ADAMTS3, HOXA13, ITGB1, DNMT3B, TLK2, ALKBH1, RSPO3, ENPP2, CFAP53, MECOM, BIRC6, PTEN, EOMES, VHL, GNPTAB, COL27A1, CSDE1, BRAF, ERN1, PIEZO1, GAB3, ZFP36L1, PORCN, CBS, MAB21L2, CDKN1C, SMAD1, LOX, DENR, ERG, ADAR, ESX1, SS18, ZNF568, GJC1, IL10, GPATCH1, PNPLA6, ADCY9, MECR, RPL38, FHOD3, SLK, CRKL, DHX9, GJB2, MPI, IGF2, FGFRL1, CSF2, VANGL2, GGNBP2, DDX3X, FBXW8, DHCR7, VPS53, FBXL12, TIMMDC1, CDX2, CRB2, PGP, MECP2, GHR, FOXD3, COLGALT1, SUFU, LAMA1, NODAL, STIM1, MTHFD2, RTL1, SUCLA2, SENP1, MYO18A, RAB21, BBS1, TTPA, EBF2, LONP1, DNAJB6, COPS2, ADAM17, DAP3, NCOR2, TPH2, NPM1, FGFR1OP2, NUMB, POU2F1, NRK, PKD1, CELF1, ARID1A, BLOC1S2, CCM2, WNT6, EXOC3L2, WASF2, WDFY3, PIGF, DDX39A, COMMD1, DPH3, SLIT2, MAP3K3, PRDM1, RAPGEF2, RGL1, UBE2L3, DUSP9, PUS7, MDFI, PITRM1, RPTOR, SIX1, MED1, WRAP53, ATAD3A, PDGFRA, PALB2, ETV2, ELAVL1, FAF2, SSR3, NHLRC2, VPS33B, ABCB7, NUBPL, ITGB8, HSP90AB1, LLGL2, PPP1R8, AMOT, ASB4, ITGAV, NOTCH1, MED16, CALCRL, GNE, S100A16, ADA, RPGRIP1L, MYH10, PAX6, CHUK, WNT2, KLB, EPOR, PAXIP1, RICTOR, TMED2, GRB2, SSR2, RANBP1
